Gene lists read by software from the paper's tables and supplementary files (Rummagene). Names were converted to human gene symbols, whatever the organism studied; row order is not kept.

Genes (1993): LENG8, PGGHG, GRAMD4, USP24, KLHL8, DDX25, ATN1, ZNF285, TMEM94, TTC38, DNAJC15, SLFN12, CBLN3, LSM7, ZBTB43, HSD17B13, CCDC30, TRMT61B, LIN37, DHX33, GPX4, GLRX, CAMKMT, CFAP298, SF3A2, LRRC37A, KCTD10, NPIPA2, FZD9, PEX5, PCNT, BHLHE41, FUT2, ZNF484, TMED8, EIF4G1, LRWD1, RPS12, CCDC163, FABP12, DEPDC1, MAP3K21, CYB5R3, MUCL1, CFAP410, ANKZF1, NRAP, TPSD1, C5, ZBED4, ASS1, ARHGAP45, SMDT1, L1TD1, BRINP2, GREB1, TSHR, VPS8, BPI, TBC1D3B, NDRG3, LRCH1, GOLGA6L4, KIAA0930, OAF, IL17B, AQP3, HLA-DQA2, PLEC, HPSE, PPP2R3C, CDH19, SWI5, COL4A1, TYW2, NT5C2, ITPRIPL1, HYI, REX1BD, DVL3, MUL1, MRPL49, IST1, GAL3ST1, CLHC1, PIDD1, ZNF497, CDK10, KRT75, FTCDNL1, CNOT2, HLA-DRB1, NPIPB6, TTC3, SCNN1D, TAS2R19, TAS2R43, CALB2, HLA-DPA1, ZC3H4, TXN2, CYP2A7, FOXD3, SPDL1, TMED10, SSTR5, PFDN1, CASP1, FAM13A, SLC38A10, SLC7A10, UQCRC1, GAS2, HSBP1L1, RHD, PAFAH1B2, KXD1, TUT4, UBXN2B, CSAD, GRHL3, OTOP3, PXK, PILRA, PGLYRP4, SLC10A5, WDPCP, AP4E1, HLA-DQB1, CARS2, IQCH, PNPLA8, EIF2A, AKT3, ALB, MRAS, AP4M1, SLU7, MOV10L1, METTL2B, CPT1B, CGRRF1, C1orf174, RNASE3, SURF1, MRGPRX3, LYST, SNX25, PCBP3, HSPE1, MASTL, ZAR1, RGPD5, ERP27, TPP1, IGSF21, HSF2BP, UBASH3A, CORT, ZNF879, STOML1, MYOM1, ZNF541, RNFT2, PPIE, NAGK, BCL6, RGMB, HLA-DRB5, LACTB, DPYS, RPH3AL, ZNF429, METTL21A, RPS23, ZNF611, DRC11, KRI1, PHLDA3, RAP1A, GCLM, ATP23, KRTDAP, CNN2, MGRN1, PIEZO2, LILRB3, TPGS2, FAM227A, PIAS2, ZNF212, ERLN, USP40, NYAP1, YAP1, ADD3, TRIM65, RPS3, RPS28, SYN3, ITGB6, SIRPA, SRGAP1, CDK2, ECHDC3, PRELID3A, MFGE8, DPF2, EVC2, ZNF174, LARS1, VTI1A, DOCK3, LTO1, COG7, SLC49A4, TUBA8, TGFBR3L, MMAB, NDUFS5, NAA40, AHSG, IL17D, PRAG1, PREX2, NDST1, PDK1, ZNF257, TMEM52, DBF4B, FAM228A, MEMO1, NBPF3, KLK12, NAA15, LRIT3, GAR1, SEC31B, ALOXE3, DIAPH3, ENTREP2, YIPF5, TTC9C, ZNF337, ERCC8, CFL2, SNTG2, GCKR, PDCL, GADD45G, NOL6, ADGRV1, AQP1, ST6GAL2, CBR3, MPZL1, ENTPD6, STK39, INCA1, ARHGEF35, ZNF100, FAM47E, HSD17B6, TMPRSS9, ADAMTS13, GTF3A, CD81, PTK6, PALMD, ZC3H6, CCDC24, SLX9, CITED4, SPMIP6, MRE11, NR3C2, CUTA, IL21R, GIMAP8, PPP1R18, TMX1, IZUMO1, TAF4B, MICA, ZNF524, ZCCHC2, AKAP19, CCNG1, APOC2, GPRIN2, B4GALNT3, RERE, XRRA1, METAP1D, FABP4, WFDC3, CPZ, CUL3, TMED1, FOXRED1, TAX1BP3, RALGAPA1, SART1, SERPIND1, DLGAP4, SNAP91, GLS2, NHSL1, MT4, ZBTB37, PCP4, NIN, EMC1, SIRAL2, QPCTL, MCC, ERCC4, ZNF454, GAA, SULT1C2, SAMD9L, ANAPC5, GRHPR, BHLHE40, KIF5B, GRIP1, RRM2, RFT1, NUDT9, IK, NFRKB, AKAP12, PRKG1, IRX1, TSEN54, NDUFB7, SC5D, EFCAB7, VPREB3, ARMC1, TDP1, GNMT, SLC16A12, OSBPL7, TSPOAP1, CXCL13, SLIT2, RIBC2, HIPK4, GNB5, SLC35F5, ALMS1, SKIC2, FZD2, ARL3, ARL17B, EDN3, GIPC3, PLEKHA2, PSMC3, TSPAN3, E4F1, SLC47A2, TDRD6, IGF2BP2, LY75, KCTD7, TMED7, MRPL54, OSGEP, SCRG1, LINS1, C1QTNF9, NANP, CDC40, TCIM, PPWD1, ZMAT3, SLC26A9, TTC12, HSPA1B, CASC3, NUBPL, SEMA7A, ANGPTL7, UPK1B, UBALD2, SNX32, EIF3F, PEX39, RPP40, IFNGR2, PPIC, COPS8, TARBP2, ZNF444, LRRC28, INTS15, CTSG, NEIL2, ALYREF, BBS9, YBEY, GOLT1B, GPR180, CHKB, CCDC34, ZNF737, SLC5A11, TF, UGGT2, CARD10, CHTOP, CLEC4A, TEX261, PSMC5, NUDT22, PRR12, CELF6, CCDC40, KIAA0319L, DDHD1, UBLCP1, SLAMF1, GSTT2, PIWIL2, SLC7A9, SLC52A1, ZFP57, NT5C1A, SLC23A1, LRRC41, POMC, ACTA2, D2HGDH, ABTB2, TM6SF2, CLCN7, NBEA, TTC1, ZNF334, PARP4, CPO, EMC7, TST, TTN, COMMD4, ATF4, EPN1, RAB44, NNT, GRM6, MMAA, CMTM7, A1BG, CTNS, TMEM50B, ANP32E, RNF139, FLCN, MRPL21, PCNX1, CPLX1, PNLIP, SMAD2, FTO, DNAAF5, CAMK1G, TPM2, TMEM63C, UFSP1, TCF23, ARL2, IFIT5, SRR, EFTUD2, RGS12, PIGZ, RBM44, PLEK, COX7A2L, CSKMT, FBXO21, CATSPERB, ALDH8A1, KIAA0513, SETD9, RYR3, TBX19, RPS8, DDX31, GGA1, EPS8L1, LRRC7, RAPGEF2, RAD51C, RTN4, KRAS, SAP30, MPHOSPH6, PRDM8, GGCT, TMEM115, SLC25A11, SIRT5, C19orf18, GOLT1A, PWWP2B, AKAP9, ZNF697, ANTXRL, HHIP, KLRG1, PSMD13, QRICH2, KCNAB3, CDC25B, PCDHB16, CALHM5, INMT, TRPV1, NMRK1, PELI2, PTP4A3, SLC68A1, SH3YL1, LTBP3, PNMA8A, SUCLG1, CTSW, ARL16, LSG1, SLC44A1, CRACR2B, NDUFA10, DDX52, CEP164, EXOC7, ERV3-1, EGR1, SPATC1L, CTXN1, FAM131A, CRLF1, SLC36A1, HEATR4, CALU, SYNRG, ROCK1, RHEB, MRS2, SPATA2L, CENPQ, TADA2A, GNA15, H2BC11, CCDC43, TSPAN2, TMEM150C, HOXA2, WBP1L, COX17, NCAPD3, CAB39, ASCC2, DRICH1, TMEM230, EXOSC3, EDAR, RLF, DOK6, CTSL, C4A, SAMD9, GTF2B, GPATCH2, ZMYM6, PPT1, BRSK2, TWSG1, KCTD8, HMGXB3, OR52N4, RRP15, FEM1A, TIMM10B, ZNF438, LPIN2, EWSR1, MRPL43, TRPT1, IFI27, SLC16A6, RPS13, POU5F1, AVPR1A, BAG1, PSD4, OGFR, ZNF708, NOP16, SPIN1, STAR, LEMD2, CHURC1, CAMK2A, ANAPC4, TAF4, REEP5, SNX15, SLC4A4, TBC1D9, NAXD, CEP63, MATN1, MEDAG, PDE9A, SERPINH1, APOBEC3A, IQCF1, HECTD2, DCUN1D1, BTBD8, SHPK, WRAP73, NAPRT, KHDC4, P2RX2, EEF1AKMT2, ARAP3, ARID3C, CYP39A1, ERAP1, NUP85, KDM5A, ITIH4, KLRC1, TEKT3, SMC4, SIRT4, FIGNL1, NCKIPSD, PPP1R14D, KRTAP3-1, SIRT2, GCLC, CDKL2, FANCF, CRIPTO, TMEM126B, WASHC4, NOTCH2, ECD, RAB21, TGM7, CHMP6, AP3B2, TOMM20, CCDC57, TMEM132B, RNASET2, HORMAD1, LGALS9B, TRIR, OTUD7A, AP3M2, HEATR9, MFN1, ITGB3BP, DRC4, STXBP6, DUSP26, ORAI3, ELAC1, GPR157, LIN9, EPS8L3, MRPL37, NDUFA12, FOXN2, NUTM2E, STOX1, RHCE, CCT6B, HRH4, ZBTB22, SMARCAL1, CES3, HMG20B, C1QTNF1, ZNF14, PSORS1C2, TES, CHRAC1, BSCL2, RNF144B, CCDC107, KBTBD6, ZNF487, DCTD, MZT2A, ALS2, RPL13, KRR1, RPRD1B, FZD7, RABL2B, SLC26A1, SYNJ2BP, FGF20, AURKA, MAN2C1, SLC1A2, HEY1, GPATCH3, TM9SF1, PSMG1, TAMM41, FOXO6, QNG1, RSRC1, EPHX2, NPHP3, EPB41L3, CTRB1, STON1-GTF2A1L, MALRD1, PDE6B, CDC123, CCDC144A, EPB41, HLA-A, FGFBP1, AP3B1, U2AF1L4, ZNF653, RNF24, MEI1, ANKEF1, FHIP2B, FXYD5, GBP3, PRF1, IFT38, CRK, PCDHB11, ANAPC13, GOLGA8O, RSRP1, NGEF, BEGAIN, BNIP1, CYP4F11, ZNF93, CCDC7, CDC16, OXGR1, ADA2, EXOSC2, ZNF550, CNIH4, ATP6V1G2, TEFM, SUMF1, APBA1, CD164L2, CNGA3, DDTL, BIRC6, RBM6, NUP107, RSU1, SLC4A11, SEC22A, HSD17B2, CCR10, TDRD9, NARF, VWA2, WSCD1, VCP, HLA-G, PLGLB2, SLC25A41, ZSCAN16, SPTBN5, NCALD, SNED1, ERMP1, FAM53C, YEATS4, RGS11, POLI, MSH3, EDF1, TOGARAM2, INTS11, AS3MT, GPRIN1, SPG21, CRADD, TGFBR2, MAP2K6, DNAJC18, IKZF5, CADM1, TUSC3, CDH6, ZNF589, MTHFD1, NHEJ1, RPL29, ANO5, WWC2, CCL4L2, C1QTNF12, KPNB1, NCBP3, ZNF396, WDR54, C18orf54, KLRC2, NUDT2, ACP6, GOLGA6L10, COQ5, TAPBPL, IFI27L2, IFITM2, FRRS1L, NCF4, TTLL13, KCNIP4, NUTM2A, SUPT16H, CCT8, APOBEC3F, PNRC1, FRMD3, GET1, MRPL34, MAPDA, ORMDL1, ZBTB7C, UPK3BL1, TTC32, PPP1R13L, CNOT6, ZNF132, ZNF236, ARMH1, ZNF211, HLA-DPB1, NDC80, CHEK2, PRKAA1, ZNF501, TNPO2, GALNT12, EMC4, AP3S2, KANSL2, LHFPL6, ATMIN, ATP10D, COX10, LZTS3, DUSP1, SPAG7, GSTM1, LDAH, MEGF10, ARAP1, ITGA3, ZNF160, MSH6, PTCHD3, LRP4, LRIT2, FANCC, GTF2A1L, GPR88, MAP3K2, TMEM250, ARL5A, ADISSP, TAF1A, SPIRE2, CYP21A2, DZANK1, TIMM10, LRRC38, SNF8, TMC4, POLR1D, SLC22A5, SLC35G5, RHOU, GRIN3B, NME8, CIMAP3, EFCAB13, TSKU, EPHB3, ADCYAP1, PRAM1, PLAUR, TNNI3K, ERI1, DDX23, PI3, NADSYN1, DIPK1C, SLC25A34, DORIP1, ZNF90, C5AR2, XKR9, MCM8, GFM1, SLAMF8, PHF11, ZNF181, ATP13A1, ZNF320, SREK1, TNKS, SLC44A5, GLT8D1, HLA-DOB, ARHGEF2, NSA2, ZNF713, HMBS, ETFBKMT, SULT1A2, RPS24, COL17A1, ZP3, SCAPER, GABPB1, OLFM1, CXCL17, UCHL5, MATN3, TOR4A, GALNT14, THOC1, DNLZ, ZNF670, FAR1, TMEM181, TAB2, CLEC12A, TMEM163, ZNF850, GNA12, KIF25, SERPINB12, POGLUT1, COQ6, BNIPL, ZNF773, IL17RA, ASPHD2, LUZP1, CIB4, RNF20, OCEL1, TATDN2, MRPL41, ABLIM2, ZNF34, POGLUT2, LDB3, HAUS4, KLF7, ZNF628, ATF2, TWIST2, TBC1D3C, ZNF233, BANK1, MRC1, GSDMD, CHMP4A, GTF3C5, LMAN1L, ZFP62, CACTIN, CDC26, KIF16B, RDH10, CDK5, FXYD2, PSD2, HHATL, ATAD3A, C20orf96, SDHAF4, SLC22A1, TCTN2, ACADS, TUBE1, SH3RF2, OGFOD3, SGF29, BCHE, ITGA5, NTNG1, APTX, PLAG1, SCIMP, ZCCHC17, KLHL7, MYNN, EIF2B3, CEP57, MESD, PCNA, CHST13, ALOX15, RTN3, TAC3, CFAP57, ZNF652, XPNPEP3, RPL3, TOMM34, ZNF84, SYNPO2, CORO2B, BBOX1, MDGA1, C20orf202, ALKBH7, EI24, PRELID3B, CMTR2, ZGPAT, GLIPR1L2, GAS7, TMEM183A, UCN2, GINS3, SYT1, CRACR2A, ZNF443, RXYLT1, RBP5, LRP10, ATP7B, ATP6V1G1, TDRD5, ZBTB5, LYPD2, IQCB1, COPG2, UBXN6, CASP8, UQCRFS1, CDC7, ZNF232, GPRIN3, IL12RB1, SPRR1B, PMM1, TNNI1, CNGA1, TBCC, PPP6C, CASP7, SPATA20, LTBP4, BTBD16, BACE2, FLVCR2, TBC1D3, NUDT13, SYT2, HARS2, APBB1IP, RPL12, SNRPD3, PLEKHA1, SRD5A3, UQCC6, MAT2B, QRSL1, FN3KRP, OTOP2, PMPCB, PCGF3, NFE2, WFIKKN1, DERL2, C3orf38, DAPP1, FTCD, DDX24, TLK1, DPAGT1, PRODH, PDE4DIP, SOHLH2, ZDHHC11, MTHFS, CNTNAP3B, LYRM9, IFT46, POFUT3, RRAGC, TRIM23, CLEC16A, OPN1SW, CFAP44, MKNK1, MEIS3, PLD5, BTN3A2, ERCC6L2, PRORP, RNASEH2B, TONSL, MINDY1, PYROXD2, PLA2G3, ZSWIM5, ALOX12B, INO80B, DHH, CFL1, PDXK, MPHOSPH8, DBNDD2, DET1, PTPRCAP, IGHMBP2, VWA3A, SEMA6B, BAIAP2, DDX59, AHI1, BKGD, SIGLEC12, APIP, ACTR1B, PRKN, PHB2, MLLT11, SCD5, BRWD1, AP1S1, KLHL5, RANBP6, TMEM8B, RANGAP1, USP37, NT5C3B, ARMH3, TNS2, PYGL, COX5A, LGALS7, MGST1, MCF2L, ITGA1, ADM2, SOCS6, CHRD, IFT80, SLC16A1, ADGRG3, MRPL39, GPR37L1, GPRC5A, PIGN, AKAP10, SERP1, TSEN34, KLHDC8A, DOC2B, PRDM15, SPSB2, IMMT, ZNF592, ADSS1, PCDH7, RFC4, PLOD2, GABPB2, ZNF575, SPMIP5, HYAL3, NR2C2AP, PDZK1IP1, NRROS, CIAO1, MRPL24, RGS19, C6orf163, HSPA9, SNX16, TAF1C, ZBTB45, C15orf40, ELMOD2, POLR2J2, ARPC5, L3HYPDH, PCDHA7, ZDHHC4, NKG7, SORL1, EXOC3L1, C2orf42, HSD17B12, KAT8, ANKS3, DOK4, ULK3, FNTB, AGAP6, SFTPA2, DIS3L, MSANTD4, LEP, DDX60, POLR2I, RPL36AL, CREB3L4, ABCC3, CPNE1, ZNF584, CDK11A, UVSSA, IQCK, STING1, SAAL1, KCNA1, LIMD1, ERG, PPP2R2D, ZC3H3, GNE, KLHDC3, BBLN, MTF1, PRKD3, GEN1, CCDC74A, CLEC18A, CLDN9, SKP2, TFDP1, TBC1D3H, INTS9, TRAPPC4, INO80E, NIPBL, DENND11, ARHGAP9, DCDC2B, CRISPLD2, POLR1H, ANKRD9, PIGU, PFKP, C6orf15, DEFB124, AMH, PEX6, PACRG, USH1G, PITRM1, DROSHA, ZNF829, LGALS8, PKDREJ, RBL2, IGSF3, ATP13A2, FZR1, DPCD, NECTIN3, MRI1, PIH1D1, FAP, TAF8, NUDT1, YES1, FLOT1, AMT, AVEN, UBA6, WRN, GXYLT2, TMEM141, DRAM2, HEXIM2, ZBED8L, FOXK2, B3GLCT, CABIN1, MYLK4, TUBG2, IFI27L1, GIGYF1, NAAA, AAR2, ATRAID, ZNF519, SYCE1L, CHPT1, GSTM5, MTERF4, SFN, HMGCR, CYP2C19, RAP1GAP2, TRPC1, P2RX7, PRR15L, KCTD4, CAPN9, LRRC49, EFCC1, MAPK8IP1, LRRC15, GIMAP1, RILPL1, NAMPT, CPSF1, WDR18, MTNAP1, NFIB, PDE10A, AMDHD1, ST14, C3orf80, ABCC4, ZNF83, PCSK6, CHD2, RAB4A, CDRT15, SHC3, LGALS9C, BDH2, LHFPL3, NFXL1, MXRA7, PHRF1, PCDHGA11, LATS2, TCF4, CCDC82, HLA-DQA1, PPFIBP2, NOS1, VKORC1L1, PRR4, BAK1, MICAL3, ATG10, PRKG2, GIMAP2, ZNF500, CATSPER1, TOMM7, CLPP, TRIM4, NAPG, FAAP24, ITPA, MRM3, REEP6, TEN1, EXOC8, FLAD1, CALM1, RBM17, EPHB2, CTLA4, NOC3L, RPS26, TATDN3, SUDS3, GSPT1, RCVRN, SIGLEC8, TMEM160, ZNF646, C1QL3, ADGRL2, BIN3, ESPNL, ACTR1A, IDO1, FKBP1B, APOBEC3G, ARL17A, SRSF7, HIGD1C, CEACAM4, VAMP3, AGAP2, DCTN5, TRAPPC12, OPN4, PSD3, FNIP2, EXPH5, SYTL3, KLF2, NT5DC3, DMRTA1, PVALB, DNAJC28, ZNF841, STX2, FUS, SMIM19, RAB12, BRD1, GZMA, ALG12, MORN4, STAP2, MAP4K4, KDM8, PFN4, KLRD1, FBN2, LCORL, ARRDC5, TEAD4, MCAT, PTMS, LRRC8D, PNP, PEBP4, IPO8, IQGAP1, PARP11, BRMS1L, ERGIC1, ZNF559, TMEM50A, DDX11, TMEM116, ABI2, ANKMY1, SERPINB7, SYVN1, H1-5, COL7A1, TTL, RPAP1, ZNF223, LIAT1, SMARCB1, IGSF11, ADAM32, TJP2, PSCA, AKR1B15, EFHB, LMF1, COLQ, RPS27, ZNF124, TM4SF4, MED25, UBE2H, ZNF607, UNC5B, PROCA1, NDUFA11, GPR156, P2RY11, KDR, RPL39L, TBC1D26, UGT8, PPIL3, HNRNPC, SORCS2, PITPNM3, MIGA1, IFRD1, PLGRKT, DCTN4, SUGP1, CAPZA2, ALPK1, NQO2, RPGRIP1, MIF, STAT3, HAP1, PLPBP, CANX, ADAT1, RASSF7, GNG7, LRRC37A2, FSD1, DPYSL4, DAP, PSEN2, KNDC1, GSTT2B, IFT74, ANO1, YTHDC2, LSS, PPIL2, ADAT2, IKBKE, UBE2R2, ZP1, LATS1, MNT, MRPL48, CLEC4F, THOC5, UPK3B, MYOM2, STEAP1B, USP31, CFAP184, WDR37, GRM7, RMI2, ZNF727, SUB1, KNOP1, DTX3L, ZNF436, RPRML, SFXN4, AGA, GAS1, NTPCR, NUP93, CSTL1, OR13A1, SUCLG2, G0S2, DYNLT5, PDE11A, EXTL1, RPS19BP1, AKAP3, ARMC8, SPATA19, SLC25A30, GPR135, OMD, RABEPK, FMO2, IGF2R, DAGLB, ZNF391, SS18L1, WIPI2, ATP5MC2, HCAR2, HLA-C, FIS1, SLC46A1, RECQL, ANKRD13A, PARP6, C18orf32, PIGP, VOPP1, WDR41, DNPH1, BAALC, MINDY3, CCDC116, ELK4, ARPC1B, MAP1LC3A, TCEA2, SPINK2, ASIC4, NIPSNAP3A, MAB21L4, YIF1A, NAV3, MRPL19, DOP1B, MICB, HSD17B14, SACK1F, NUDT15, NPIPB8, ZNF385A, RPL9, SCN8A, ZNF580, ASAH2B, NEK4, VARS2, POLQ, DOHH, COX20, SLC5A4, STAMBPL1, UBE2E2, MECR, TMEM63A, LONP1, TEAD2, FAM131C, POFUT4, CLEC2L, PRAC1, TOR1AIP2, RETN, TMEM25, AGAP4, GPR179, PRR15, BIRC7, SLC22A4, NTN5, GPR161, WASL, ADGRL4, TULP1, NOP10, PSG4, GRAP2, KIAA1143, SLC25A51, TBCE, TRPC4, CDK5RAP3, STARD13, GLB1L2, FEZ2, ASB16, NUP62, ANXA2R, APPL2, ZNF112, OR51E2, SYCP2L, DNAH17, SDR16C5, GRK4, ILK, CD22, MTRF1L, NXT1, RUSC1, SAMD14, AK7, ZCCHC14, THEM4, FLT3LG, RAD21, ZDHHC11B, ZNF266, CPVL, WASHC3, LEPROTL1, RWDD2B, A4GNT, ZSCAN22, LRRC61, ARHGEF3, WDR11, ARID2, LDHA, RPL21, CEP89, SNRPD2, STARD3, METTL22, GNG8, GPSM2, HRH1, USB1, GALR2, MVD, EIF4E, RDX, DHRS13, IRF4, MOV10, BAG5, ATG7, WNT7B, MRPL40, SCGB1A1, ALDH7A1, ZDHHC13, MAFF, SCARB1, DDHD2, MAP3K4, TRPV2, ANKDD1A, PSMB2, CLXN, TAF1B, ZNF660, GSTT1, FBLN7, FCRL1, PPP2R2C, ZNF738, SLC6A1, NR2F6, FAM107B, TBC1D1, CCL18, ERAP2, TUBGCP2, ACOT1, ZNF771, PTPRE, VIPAS39, CARF, SERINC5, ABHD1, PRTN3, TSR1, OLIG1, ATP8B1, KRABD2, SEMA4G, N4BP2L1, FTSJ3, LAMTOR3, STK35, FBXO27, TLCD1, FBF1, TSGA10, ZNF471, AMTN, RGPD8, UPF3A, ASAH1, DISP2, CDK13, FAM76A, PIGC, INTS6, ATP10B, LYRM2, FLYWCH1, SASH1, FBXO4, GCAT, FAM78A, COL1A1, ALPP, CPSF6, WFIKKN2, PHACTR4, IFT140, P2RX4, NDUFAF2, ARPP19, DENND2D, PISD, CKAP2, CENPU, ZFP64, SRBD1, ZNG1A, SCG3, HOMER1, POLR1B, EEF1AKMT3, THUMPD3, RPS29, PRXL2C, METAP1, PAX8, INPP5B, C9orf72, CDRT4, QRICH1, C19orf33, TM2D3, TSPAN17, DLEU7, CD58, CACFD1, CCZ1, NUP54, SUGCT, THAP8, MINAR1, ZNF502, MZF1, CBLC, ZNF687, U2SURP, TCP10L, CADM3, CACNA1I, SLC35F3, BIVM, EGFL7, SLC26A11, ZSCAN23, SLC35E2B, STIM1, SELP, CEP192, CCL3, EOMES, ZFAND1, WARS2, ZNF397, TRIM69, PGPEP1, TMEM248, THNSL2, SUMO3, MRPL18, GULP1, HPSE2, BCL2L1, PRUNE1, GRID2, PMEL, APOBEC3C, POC5, ADAM10, NME7, TESC, C2, ERICH1, TRMT10B, NTAQ1, SGSM2, GAL3ST3, SMTNL1, POLR3D, PILRB, PLA2R1, SCRN2, ZNF534, SUPT5H, TMEM11, GALT, GCSH, TMEM98, LCA5L, F2, PEX11G, CYB561, CRCP, ZBED8, ERCC3, SEH1L, HOMER3, RELT, WDR5B, ARHGAP25, DOC2A, AGBL2, C17orf67, ZNF667, ZNF143, SLC37A3, SMIM17, GCC2, FBLL1, ODR4, PRICKLE1, GNAO1, ZFP1, SELENOW, CRHR2, CTNNB1, NLN, B3GNT5, DRD2, BABAM2, TYW1, ACCS, TLE1, PRMT7, GALNT15, BRSK1, THOP1, ZFAND4, COX16, SLC61A1, TIMCC, ATP1B1, TOP3B, TTC14, ENO2, PTPN5, ZBTB48, TMEM38B, PWWP2A, CLN8, C1GALT1, POMZP3, PPCS, RSPO2, UCKL1, MAS1L, RBM4B, GSTM4, PPARA, AIM2, SPINT1, KPRP, NUDT6, ATM, TRIM17, DUS3L, EIF4E3, TYW5, DCUN1D2, GLI2, ZNF461, UTRN, CCDC32, CCRL2, ULK2, STYXL1, SELENOT, CCM2, KCTD13, ARHGEF7, METTL27, C11orf24, SERPING1, GFM2, CABP4, GTSF1, GPR17, AKTIP, PCDH10, SMARCE1, NOA1, STMP1, CRIP1, PKN3, PGAP3, ZNF835, OVCH1, ZSCAN21, MS4A14, DFFA, HOXD10, TIPIN, TKT, NDUFB2, RPAIN, SCYL1, PANX1, RPLP2, MPST, NAA25, PIK3R5, PRPF40A, NRBP2, LACTB2, SMYD4, ARL10, PLA1A, SLC6A12, GDF9, VPS25, IFT22, ACSF3, HMGN2, VARS1, INTS1, NSUN2, SPARC, IFT54, NGFR, XTBD1, ARSA, CYP2D6, POLR2J
Column: 41467_2019_11968_MOESM10_ESM.xlsx-Vagina-gene_name
Caption: associated with GERD after Bonferroni correction for 19,427 genes tested (P < 2.57 × 10−**6**)  Supplementary Data 6

Genes (20): MAGI1, VIPR2, LAMA2, NHSL3, RABGAP1L, MST1R, SPG7, RBM5, YLPM1, LCORL, TCF4, SGCD, SEMA3F, ACAD10, SNX10, PDE4B, LMX1B, SNX2, SETBP1, DCC
Column: 41467_2019_11968_MOESM9_ESM.xlsx-Sheet1-MAGMA_gene_based_test_results
Caption: Gene-based tests (Supplementary Data **5**)  Supplementary Data 5

Genes (7): PDE4B, LAMA2, EPHB1, MST1R, DPYD, CDK2, CCKBR
Column: 41467_2019_Article_11968.nxml--Gene
Caption: identified seven genes targeted by drugs currently in use or in clinical trials (Table **4**)  Putative drug target genes from GERD GWASCCKBREPHB1CDK2DPYDPDE4BMST1RLAMA2

Paper: PMC6746768 (part 4 of 4)
